Source: Rummagene, which extracts columns of genes from supplementary tables. Genes are given as human symbols even where the study used another organism, and not in the table's order.

Genes (10): BTK CD40LG CYBB IKBKG JAK3 NCF1 RAB27A STAT3 TNFRSF1A WAS
Column: 13223_2016_Article_169.nxml--Genes
Caption: bMutations of genes tested positive for disorders were described in Table **2**  Mutations detected in patients referred to the service (2005–2014)MCP, CFH, CFINCF1CYBBNLRP3/CIAS1NEMORAB27AC1-INH/serping1perforin, UNC13DCD40LSTAT3MEFV, MVKJAK3IL2-RGSDSPTNFRSF1AWASPSH2D1A, BIRC4BTK

Paper: PMC5142146
